Gene lists read by software from the paper's tables and supplementary files (Rummagene). Names were converted to human gene symbols, whatever the organism studied; row order is not kept.

Genes (12): CD163, CD34, CD38, CD4, FAP, FOLR2, ISG15, LYVE1, MMP9, MRC1, PECAM1, THY1
Column: cd-23-1300_table_s3_suppst3.xlsx-Multicycle_record-Unnamed_7

Genes (7): CD274, CXCL9, IL4I1, MARCO, NLRP3, PDCD1, SIRPA
Column: cd-23-1300_figure_s3_suppsf3.pdf-1-LYVE1

Paper: PMC11294822
